Paper: PMC6591808
Gene lists read by software from the paper's tables and supplementary files (Rummagene). Names were converted to human gene symbols, whatever the organism studied; row order is not kept.

Column: 12885_2019_5813_MOESM11_ESM.csv--Regulon
Caption: approach nominated 73 MR TFs whose target genes are perturbed upon SDHC-loss (Additional file **11**)  Dataset S11. SDHC-loss iMEF master regulators. (CSV 19 kb)
Genes (520): HOXD1 NR1H3 MAFK HOXA3 BACH1 GATA1 CREB1 PRRX2 PAX6 LHX2 MYBL1 HOXB5 HOXA13 NFKB2 HES1 PITX3 UNCX MEF2D THRB NFATC3 ONECUT2 MEIS1 SOX2 AR NR3C1 TEF GCM2 FOXD3 SOX14 NFYC NFIX SHOX2 MXD4 POU5F1 ERG ATOH1 LHX3 SOX12 ELK4 LHX8 EWSR1 HOXB13 EGR2 RBPJ EGR4 HOXA2 VSX1 CDC5L IRF5 ELK3 PAX4 DMRT1 HLTF MTF1 VSX2 MAFG TCF4 BBX ELF5 LMO2 E2F1 FOXM1 EVX2 HOXB6 PITX1 IRF3 REL KLF11 POU3F3 STAT2 ZIC1 ETS2 MEF2C RARA HNF1B EHF NFATC1 NKX2-5 BCL6B FOSL1 MAFF BRCA1 FOXP1 TBP SIX1 ARID3A CDX1 GSC HOXB7 MEIS2 ELF1 PPARG GATA6 ESRRA HSF1 NFIA XBP1 PAX1 HMX1 BACH2 SOX11 ZBTB6 GLI2 NKX3-2 HOXC11 VAX2 LHX9 NR5A2 TFDP1 IRF9 ATF4 MAFB CLOCK TAL2 TP53 SP1 ELK1 E2F3 SPDEF AIRE GSX2 FOSB EBF1 HOXD9 FGF9 GLIS2 HMX2 TCF7 GLI1 GTF2IRD1 USF2 EBF3 ZNF148 HOXA7 FOXC1 IRF6 FEV REST E2F7 TGIF2 E2F4 RORA NKX3-1 DLX5 NFE2L1 CUX1 DMRT3 IRF2 KLF12 RFX2 HOXC10 DBX2 GLI3 IRF4 NR1I2 HOXD11 NKX2-2 ZIC3 SOX15 POU2F2 IRF1 PBX1 MXD1 MYF5 TBX5 HDX ALX3 SOX9 ATF7 SMAD6 NR1I3 NANOG POU2F3 PGR DDIT3 HOXA11 TCF12 NR2E3 HAND1 PAX2 FOXJ2 MYC TLX1 NR2F6 NR1H2 ZEB1 HLF MYOG PRDM1 EVX1 RUNX1 RXRG HIC1 CRX JDP2 FOXL1 TEAD1 HNF4A TRIM28 NFKB1 LMX1B POU3F2 ETS1 HLX TCF7L2 GABPB2 POU3F4 NR0B1 EP300 ATF1 RREB1 MYF6 STAT4 LHX6 CBFB HOXB4 ZBTB16 FLI1 SREBF1 POU6F1 AHR NFIC HOMEZ HOXC6 NFE2L3 CEBPB RAX POU2F1 RXRB ATF2 RARG HNF4G SOX6 FOXJ3 VAX1 RFX1 SOX1 POU1F1 HOXB3 SMAD5 RFXANK DLX1 HAND2 VDR PKNOX1 MSX1 FOXG1 ASCL2 E2F6 ZBTB7B GATA5 MXI1 DMRT2 FOXJ1 IRX6 TAL1 NKX2-4 IRX4 NFATC4 ZBTB33 OTX2 NFE2 SIX2 PARP1 SP2 HOXA6 ERF FOXQ1 BMAL2 PAX3 NKX6-1 MEF2A HOXC9 STAT5A NR2F2 EN1 FOXA3 LHX5 ARX TLX2 ELF2 RFX4 CNOT3 PAX8 ISX ETV3 MXD3 MYOD1 NFYA MSX2 HOXC8 HMGA2 SMAD1 HOXD8 NR5A1 FOXO1 BARHL2 GATA4 ZBTB12 PLAG1 FOXO4 PAX5 SOX4 OTX1 CREM MAF ZFP42 TGIF1 HOXC5 PBX2 SOX21 RORB PAX7 PITX2 SP4 EPAS1 GTF2I LHX1 HINFP MITF HBP1 MZF1 MAZ HOXA1 STAT1 GLIS3 RUNX2 NR1H4 ZBTB7A HNF1A CTCF JUNB HSF2 ESRRB FOXH1 TCF3 PRRX1 TBX22 GBX1 E2F5 SATB1 FOSL2 PHOX2B PPARD RELA ZIC2 ARID5B POU3F1 ETV5 RUNX3 CEBPA SRF SPIB PDX1 GFI1B NKX6-2 HOXA5 BPTF MAFA NOBOX FOS SOX10 FOXF2 JUND KLF7 IKZF2 SIX6 PHOX2A POU2AF1 ARNT NR2F1 TBXT NEUROD1 PATZ1 NKX6-3 INSM1 KLF15 ARNT2 ALX1 FOXD1 HIF1A MNX1 NHLH1 ELF3 NFIL3 SOX30 EGR1 DMBX1 ISL2 STAT5B IRF8 FOXO3 ATF3 PPARA GZF1 MYCN FOXI1 POU4F3 GFI1 SOX8 MYBL2 ATF5 SMAD3 GTF2A2 USF1 YY1 IKZF1 HMX3 SOX7 BARX2 BARHL1 SMAD4 LMX1A GMEB1 GCM1 RFX7 SMAD7 EBF2 ZFX FOXN1 ONECUT1 ETV6 RXRA CEBPD MAX SOX13 LBX2 SOX18 NRF1 SP3 IRX5 CEBPG FOXA2 FOXP3 PLAGL1 NFYB FOXA1 SPIC RFXAP THRA BHLHE40 ETV4 ELF4 SREBF2 MEOX1 ESX1 ZNF423 LHX4 ALX4 RFX3 OTP WT1 EMX2 DLX3 DEAF1 NKX1-2 NR2C2 STAT3 OSR1 CDX2 STAT6 TBX15 SIX3 KLF4 SMAD9 IRX2 MYB LEF1 BHLHE41 ZBTB3 NKX2-1 IRX3 OSR2 FOXK1 HOXA9 NFATC2 GLIS1 CEBPE HOXC13 E2F2 HOXC12 HMBOX1 PKNOX2 GABPA HOXD12 HOXC4 ASCL1 SOX17 ESR2 NR6A1 MECP2 E4F1 PROP1 EN2 OVOL2 HOXD3 SMAD2 IRF7 HOXB9 MECOM BSX SPZ1 NR4A1 GABPB1 RFX5 DLX4 NFIB POU4F1 NR4A2 NKX2-3 RARB ETV1 DBP SIX4 ESR1 BMAL1 BARX1 ISL1 NFE2L2 BCL6

Column: 12885_2019_5813_MOESM7_ESM.csv--Regulon; 12885_2019_5813_MOESM8_ESM.csv--Regulon; 12885_2019_5813_MOESM9_ESM.csv--Regulon
Caption: enhance the sensitivity of detection of master regulators. These analyses, presented in Additional file **7**  Dataset S7. SDHB-loss PPGL master regulators (dpi = 0.05). (CSV 22 kb)
Genes (542): STAT2 HLF PAX2 STAT5A IRF1 VDR DMRT3 ASCL2 GTF2I ELF4 STAT6 RORA LHX1 MXD1 SOX21 NKX3-2 DLX4 RAX SMAD3 FOXJ3 ATF5 GLI2 HOXA5 CBFB FLI1 ELK1 PLAGL1 MXD3 MSX2 MEF2C ARID5A OVOL2 GMEB1 LMX1A HOXD11 AHR TFAP2C NFKB2 TBXT SOX6 IRX2 FOXP3 BCL6B FOXN1 ETV3 HES1 ATF4 FOSB SMAD1 RORB CUX1 PPARG IRX4 ATF2 MYF6 SOX7 EPAS1 FOSL1 NKX6-2 MSX1 TLX1 LHX5 FOXQ1 USF1 AIRE DLX3 TFAP2B HNF4A ELK4 TFAP2A ALX1 HOXA1 BBX ARX NFYB ATF7 RHOXF1 ETV5 GATA6 NFE2L1 HSF2 ELF2 EWSR1 HOXD12 FOXF2 E2F3 NR2F6 ALX3 SRF FOXA3 SOX10 GATA2 PROP1 RFXANK MYB STAT3 IRF9 GSC HOXC5 SOX11 ZNF384 HOXC8 SIX6 TFE3 PAX5 TCF12 NR1I3 MTF1 MAFF MYF5 FGF9 RUNX2 FOXJ2 NKX2-3 FOXD1 FOXO3 FEV SIX1 USF2 SMAD9 TCF4 MAZ NR1I2 GLIS1 SREBF2 CDC5L HOXC13 SOX9 DLX5 TFAP2E GBX2 MYBL2 HOXB13 NKX6-3 NRF1 TP73 SHOX2 BACH1 HOXB6 FOXL1 TGIF1 ETV6 POU3F1 ELK3 ZNF143 RFX3 NKX3-1 RFX1 NFIA FOXM1 NR1H3 ZBTB7A CEBPD NR5A1 NFIL3 KLF7 FOS PARP1 IRF2 HSF1 GFI1B GLIS3 HIF1A HMX2 HOXD1 SIX4 NFYC EGR1 SPI1 RXRB CLOCK VSX1 ZFX NFYA REST NKX6-1 POU1F1 IRF4 GATA5 EBF3 ALX4 HOXA11 NR2C2 LHX8 FOXO4 NFIB NR4A1 MEIS1 HOXC11 TBX5 HIC1 SOX18 ZNF8 OSR2 SREBF1 SPIB SPIC MAF STAT1 HOXB5 NFE2L2 NFIX HOXC9 POU2F1 MXI1 ZNF628 HOMEZ HOXC10 PATZ1 LHX4 POU4F1 KLF11 HOXB4 ONECUT1 NR6A1 ZIC2 RBPJ PRRX2 EGR4 MAFG SP2 PPARA STAT5B FOSL2 NR4A2 NR2F2 ATF1 ELF5 NKX2-1 MAFK TAL2 HNF4G GCM2 NFATC1 HOXA10 HAND1 BMAL1 NFATC3 HOXC6 SOX13 ZNF691 SOX1 MYCN HOXB3 ELF1 CREM PRRX1 IRF8 WT1 ESRRA ASCL1 RUNX3 ESR1 MEF2A PAX8 ZIC3 PDX1 PAX4 NFKB1 FOXO1 NR5A2 IRX5 SP4 NANOG GTF2IRD1 SP1 ZBTB16 LMO2 OSR1 FOXF1 ETS1 OTX2 HOXB9 ZBTB6 ZNF148 SMAD4 OTX1 NEUROD1 PITX1 LHX6 BHLHE41 PBX1 NKX2-5 LHX9 HOXC12 HOXD10 ELF3 FOXA2 SIX3 ISL2 ZNF281 DMRT1 SPDEF PBX3 TFEB CEBPA PLAG1 GTF2A2 PITX3 E2F2 BACH2 POU3F4 XBP1 NFATC4 SOX12 TEF IRF7 NOBOX E4F1 E2F1 BARX1 SPZ1 MECP2 NFE2 DBP EGR2 GABPB2 LMX1B MYBL1 ATOH1 ARNT2 MYOG POU4F3 E2F4 GFI1 ARNT CREB1 SOX5 PPARD GLI1 NR2E3 PAX6 FOXA1 JUN POU3F2 HAND2 NFE2L3 NR3C1 ARID5B GATA4 GLI3 RFX2 RREB1 GATA1 MZF1 PITX2 POU3F3 ZBTB33 AR POU6F1 TFEC ATF3 IKZF1 EHF ETV4 TP53 CDX1 SP3 RELA HOXC4 HNF1A CNOT3 GBX1 BCL6 GATA3 DEAF1 SOX2 YY1 MAFB RARB ARID3A BHLHE40 EBF2 CTCF E2F6 MAX INSM1 NKX2-8 FOXG1 NR0B1 HLX JUNB ZBTB12 EN2 ZNF423 ESX1 FOXK1 SOX4 FOXD3 ISL1 RFX7 EGR3 EN1 PGR HOXA13 RARG BPTF MEIS2 SMAD7 ZBTB3 HBP1 SIX2 ERF LHX3 PKNOX2 PBX2 DMRT2 HOXD8 PHOX2B HOXA4 TBX15 DLX1 SOX17 PAX1 HDX TCF7 LHX2 KLF15 KLF4 TBX18 RFX5 SMAD2 NKX2-2 HOXA2 CEBPB TAL1 JUND IKZF2 RXRA ONECUT2 HMBOX1 JDP2 PRDM1 FOXC1 ZNF35 MITF NFIC IRF6 TFAP4 EOMES ISX MEF2D PHOX2A HOXA3 EBF1 HOXA7 ZEB1 VAX2 REL NFATC2 ESR2 ZBTB7B OTP STAT4 SOX14 IRF3 NR1H4 RARA TFDP1 ZNF740 SMAD6 TFCP2L1 HMGA2 SOX30 FOXH1 HOXB7 SOX15 PAX3 THRB POU2F2 ESRRB BARX2 RFXAP MEOX1 MYC HLTF POU2AF1 RFX4 EP300 MYOD1 IRX3 DLX2 CEBPE HMX1 GZF1 ZNF354C CDX2 EVX1 HINFP NHLH1 HOXD9 TBP HOXD13 HNF1B ETV1 CRX CEBPG DMBX1 ZFP42 NR1H2 TEAD1 TCF7L2 SATB1 BMAL2 IRF5 DDIT3 RXRG E2F7 PAX7 TRIM28 POU2F3 HOXB8 GSX2 KLF12 TP63 ETS2 PKNOX1 EMX2 SMAD5 FOXJ1 TGIF2 E2F5 FOXP1 GABPA ERG TLX2 GCM1 BRCA1 SOX8 GLIS2 THRA TCF3 ZIC1 MNX1 FOXI1 TFCP2 BARHL1 TBX22 HOXA6 GABPB1 MECOM LEF1

Column: 12885_2019_5813_MOESM5_ESM.csv--Regulon; 12885_2019_5813_MOESM6_ESM.csv--Regulon; 12885_2019_5813_MOESM4_ESM.csv--Regulon
Caption: The results of these analyses, presented in Additional file 4: Dataset S4, Additional file **5**  Dataset S5. VHL-loss PPGL master regulators (dpi = 0.00). (CSV 18 kb)
Genes (537): GABPA HOXD1 ESX1 MEIS1 E2F3 GBX2 IRX2 HSF1 DMRT3 SP3 RELA OTX2 E2F1 RFX1 JUND ARID5B HES1 FOXF2 HNF4A EMX2 KLF7 HOXD11 TFE3 IRF8 GSC NFKB1 CBFB FOXL1 ZNF281 TFEC MYB SOX7 BHLHE41 TEF BARX1 TGIF2 MAFB FOXO1 SIX6 ZBTB6 FOXG1 NFIB PAX2 SPZ1 MXD1 RORA MAZ ZNF143 PAX3 JUN NHLH1 STAT3 FOXP1 PBX2 HIF1A FOXA2 MZF1 ATF2 ZFX HOXA2 GATA2 RUNX3 ARID5A GLI2 MYBL2 OVOL2 NFE2L3 CEBPB MSX1 FOXO4 NR3C1 IRF6 HOXB7 LHX8 GBX1 FGF9 GTF2I ATF3 FOXA1 MECOM KLF12 CDX1 EBF3 PRRX2 FOXD1 AR MAFF TBP TCF7 ESRRB PLAG1 ETS1 RXRB PAX4 HOXA7 SPIB GLI1 MEF2A HMGA2 PHOX2A SOX12 HDX MEIS2 NKX6-2 JDP2 TP73 VDR SMAD5 SMAD6 HOXA6 TFAP2C NR1I2 ZIC2 ETV5 NEUROD1 CUX1 PGR BHLHE40 YY1 GTF2IRD1 THRB OTP GLIS2 FOXM1 SHOX2 FOXJ3 ELF2 DLX1 BCL6 BACH2 HOXA1 NKX3-1 E4F1 SMAD2 MYF5 INSM1 RARA SMAD1 BARX2 E2F6 BCL6B MAFG GATA1 SOX15 VSX1 ARNT NR1H3 PPARA LMX1A MAFK EN1 ELF4 RFX7 POU4F1 HOXC12 ESR2 HOXC10 PHOX2B HOMEZ TFEB SMAD7 MAF HOXC8 PPARG GABPB2 E2F5 TBXT SP4 RFXANK FOXA3 ZBTB12 FOSL1 SMAD4 TFAP2A LMO2 TAL2 BMAL2 HOXA5 ELK4 POU2F1 ZBTB16 ALX3 EWSR1 ZNF628 LHX5 NRF1 NR2E3 KLF15 USF2 NFATC3 IRF1 NFYB HOXB8 PATZ1 ZEB1 GMEB1 CEBPD ATF4 HOXA10 DMRT1 ZBTB7B CEBPE ARX REST EGR4 ETV6 TCF7L2 IRX5 FOXQ1 HOXB13 ZIC1 THRA PDX1 HIC1 FEV OSR2 HMX2 HNF1A NFKB2 PKNOX1 HOXB3 HLTF SPIC SOX9 LMX1B ELF3 ALX4 HAND2 BMAL1 TFDP1 ZNF354C PRRX1 LHX1 DDIT3 FOXF1 NR1H4 SOX30 POU6F1 ARID3A FOXJ1 SOX21 HAND1 PAX8 POU2F2 DMRT2 NR5A2 ZNF423 TFAP2E IKZF1 CLOCK SOX14 EBF1 PITX1 CEBPA NKX2-5 TFAP4 IRF5 TRIM28 EN2 ETV1 FOXD3 RORB TCF12 BACH1 KLF4 ATF1 HLF POU2AF1 ERF HBP1 BARHL1 CDX2 NKX2-2 ZNF148 RFX3 CEBPG BRCA1 ISL2 FOSL2 GATA3 NFATC1 PARP1 MNX1 TBX22 FOXH1 NKX6-1 GFI1B VAX2 GTF2A2 NFIX NR1H2 NFYA HNF1B POU3F1 IRX3 TBX5 ONECUT2 HOXA4 GATA6 HSF2 SOX11 CRX TLX1 FOXP3 PROP1 SOX8 SMAD9 ZNF8 HOXD13 ELK3 MYOG GABPB1 PPARD EGR2 STAT6 ZFP42 POU4F3 EHF HOXD12 HINFP OTX1 NOBOX GATA5 DLX2 HOXC13 STAT2 ZNF35 CTCF NR2C2 GCM2 ZBTB7A E2F2 PBX1 ESRRA SOX1 RHOXF1 SOX4 POU1F1 GSX2 NKX2-1 EPAS1 GATA4 RAX ZBTB3 FOXK1 DLX5 NFIL3 NKX2-3 FLI1 RFXAP XBP1 TAL1 TFAP2B SREBF1 MYC SOX2 POU2F3 ETV4 SOX18 DMBX1 NR6A1 E2F4 ZNF740 STAT4 NFATC2 TBX18 RARG MYCN NR5A1 NR4A2 ZBTB33 RXRA MITF SP1 EP300 CREB1 MEF2C BPTF DEAF1 FOXO3 MTF1 ASCL2 SOX6 USF1 SPDEF ALX1 RARB MEOX1 AIRE ISX CNOT3 JUNB RFX4 GLIS3 PRDM1 IRF9 RBPJ NFATC4 GFI1 SOX13 IKZF2 HOXB4 RFX5 LHX2 SOX17 RREB1 PAX7 FOXN1 PAX6 EBF2 EGR3 TGIF1 ATF5 FOXJ2 NR0B1 OSR1 PBX3 MAX ONECUT1 REL NFYC GLIS1 PITX3 AHR HOXD10 IRF2 KLF11 STAT5B EGR1 NKX2-8 GCM1 SRF SPI1 HOXB6 HOXC6 DLX4 RUNX2 TEAD1 ZNF691 PITX2 PLAGL1 SIX2 HOXC4 IRF7 NKX6-3 NANOG ESR1 CREM TFCP2 NR1I3 ETV3 NFE2 ATF7 ELK1 MECP2 ARNT2 LEF1 IRX4 MYF6 NFIC SIX1 SIX3 CDC5L RFX2 MEF2D WT1 ETS2 HOXB9 ELF5 NFE2L2 SOX10 RXRG ISL1 LHX3 MYBL1 HLX HOXD8 NR2F2 EVX1 LHX9 HOXA3 ERG FOXC1 FOXI1 IRF3 TCF3 POU3F3 TBX15 HNF4G IRF4 NFIA TCF4 EOMES HOXB5 TLX2 HOXC9 TP53 ASCL1 PAX5 ZIC3 TP63 POU3F4 PAX1 MYOD1 NFE2L1 STAT5A HOXA11 MXI1 HMX1 SREBF2 LHX4 POU3F2 SIX4 ELF1 BBX NR2F6 SMAD3 HOXC5 HOXD9 E2F7 ZNF384 DBP NR4A1 HMBOX1 SATB1 NKX3-2 HOXA13 STAT1 ATOH1 TFCP2L1 PKNOX2 SP2 SOX5 GZF1 DLX3 MXD3 GLI3

Column: 12885_2019_5813_MOESM3_ESM.csv--Gene_Symbol
Caption: these signatures [absolute log2(fold-change) > 1.5 and P-Value < 0.05] for SDH-loss, VHL-loss, and MAML**3**  Dataset S3. MAML3 translocation-positive PPGL differential gene expression signature. (CSV 19 kb)
Genes (524): LMTK1 CLXN RASGEF1C GLI2 ETV1 ATP2B3 FAM169A SYTL1 COBL GSTO2 RARRES1 DUOXA2 JAKMIP3 SLC9A2 TMEM59L PSAPL1 NOS1 PALM3 WNT8B REPS2 CNTNAP4 GRM4 AKAP5 SYT12 TRPM3 HS3ST5 UBL4B IRS1 FNDC1 NR6A1 NPHS1 TMIE COLEC11 ELAVL3 SEMA5B SHISA6 ENPP5 REN MUC12 MED12L SPRR3 PTGER1 C1orf94 CLSTN3 CST4 CPNE9 PCDH11X ADAMTS2 CPXM2 PLCH1 LRRC4B HRH3 KCNT2 CCNA1 NOG UGT3A1 GPR101 TMEM132D CCBE1 TLE6 ZNF365 ABTB3 ABO CACNG1 TMEM121 CEND1 PKP1 ARSF IL13RA2 AQP2 ANKFN1 LDHC DNAJC5G LXN ZIC3 USH2A FCGR1A LAMA1 SLC1A2 KCNK3 CORO2A INHBB SLC24A3 PCSK5 PPFIA2 P2RX3 CCKAR GPR19 SFTPC PTN KIAA1755 WNT7B EFNB3 BCHE BCL11A RASL11B IHH TMEM130 MATN2 NTSR1 MGAT5B KCNS1 CMKLR2 TLE2 ELFN1 PNMA6A AEBP1 ARL4D C14orf180 HOXC8 PDYN CACNA1E CEBPA ESYT3 KCNIP1 PID1 ZNF423 ALS2CL PITPNC1 HMX1 CDH18 MAEL RGS11 KIF21B CXCL12 PCSK2 MAB21L2 INSYN2A NTNG1 CD9 MAPK4 GABRA3 FAM131B RELN SCN9A VWDE FAT3 DACT3 MDGA1 FAM171A1 GPR61 PTGIR ADRA2A TRIM7 SSC5D CALHM1 GUCY1A2 MRGPRF LAD1 WNT5B GALNT9 SCGN FJX1 GDNF GPSM1 TRIM46 GADD45G ISLR NANOS3 AR PRKG2 MXRA8 MLN HUNK ERBB3 MOXD1 GULP1 DAPL1 PITX1 PANX2 RHPN2 SLC6A5 PLAAT5 RAB3IL1 GRIA4 SYT6 GRP CPNE7 PRMT8 PODNL1 FOXE3 FAM81A FAM110B LPL HAP1 CHAT UST ABTB2 SHC3 PLAG1 ADAMTSL3 GADL1 SPRED3 ACHE KCNG3 SIX2 PCDH7 PSD3 MEGF11 CST1 PADI2 PHACTR2 HCN2 WNT2B ILDR2 COL8A2 SCN2B NKD1 CSMD2 BAALC SAMD11 STAC FMO5 PWWP3B NIPAL4 PURG NPAS2 TRIM14 ESRRG SALL4 DIRAS3 DUOX2 BMPER SHISAL2A TLL2 JPH3 PAQR6 REG4 C2CD4C ARPP21 ADSS1 SORL1 GATA3 WSCD2 LPAR1 SST PDPN TUBB3 WLS B3GALT2 MPPED2 CCDC110 ID4 GPR6 CYP3A5 PKNOX2 VGLL3 PACRG CRHR1 DCX LRRTM4 ASPDH GSG1 VAV3 TRPC3 CBLN1 TMEM45B SYT17 QPCT SLC9A5 CASKIN1 PAQR9 NPPC COL9A1 FSTL4 COL19A1 PDE2A GALNT10 KRT16 KCNN1 SPON1 HS3ST2 CGREF1 P2RX6 OPRL1 PNP BHLHE22 KCNK1 EPHB1 PTPN3 PIK3AP1 PNMA8B TSPAN32 RYR3 MOBP PNCK AGPAT2 PEBP4 ST8SIA5 RGS5 PCK1 CIB4 SPAG6 FIBCD1 NTRK3 ISM1 FOXO1 UBASH3B MMP17 SP6 KAZALD1 KBTBD11 B4GALNT4 FUT7 KLF15 PAPSS2 ESRRB CHST1 GPR162 SHD F12 CITED1 HTR7 ABLIM3 GRIK3 TRIM58 RNF112 KRT71 STXBP6 IGDCC4 GAS7 OPCML ACSBG1 DOK5 PPP1R14C PPEF1 RETREG1 IGFBP5 TLL1 RASGEF1B ATP8A2 PRCD NRP2 TMEM163 GHRH CELF5 LMTK3 HSPB7 ZNF608 MME ZFPM2 PTPRT KRT74 SGPP2 DOK6 COL16A1 C14orf39 SHB CCK SDK2 SFMBT2 TMEM100 NETO2 SLITRK6 STK32B LRRN3 POMC BAIAP3 GGN DUOXA1 AMIGO2 FOXD2 SCD5 EBF4 CREG2 SULF2 SLC22A4 PDZD7 KCNF1 HPGD SH2D5 SLC7A4 ADAMTS17 CRYBB1 PDK4 PCDH9 MAMLD1 EMILIN1 TMEM53 PTK6 SLC32A1 PRSS3 TRNP1 KCNS2 PKIB SP5 PCDH8 CYP2A6 CNIH2 ELN WNK2 GPR27 THBS4 RTKN2 WNT4 CYP3A4 WIPF3 SAMD12 PRPH BDNF DLK1 IGF2BP2 B4GALNT1 LRFN2 NHERF1 HMGA2 FMNL1 RIT2 FIGN PTGER4 IGDCC3 ACE KIAA0319 TMEM38A CHRDL2 PNMA8A AGAP2 GHR VIPR2 HCN4 RASSF6 TMEM119 MINAR1 TESC COL9A2 MEGF6 PPP1R1A TSPAN18 EGFLAM APCDD1 RFX6 RYR1 ASPHD2 ASPN VSIG10L ABCA12 RXRG FOXL2 GPRIN2 GJD2 CNTNAP3 GCNT4 CDH23 GHSR APC2 SYT15 SNAI2 HRH1 PAMR1 ZNF516 CALY DEUP1 SLC6A1 PTGER2 TM4SF4 SCUBE2 FHL5 ST18 FGF13 CCDC40 GABBR2 ASPNAT ABCD2 KRT9 VSNL1 TMEM132B TFCP2L1 KIT PALM P2RX7 LYPD1 BRSK2 NICOL1 SYT2 GPR37L1 SLC30A2 MACROD2 PTPRO CARTPT IL1A KIF18B RASGRF1 AQP5 PLXNA4 GPNMB AFF2 SNCA SHISA9 IRX4 S1PR2 XKR4 ANGPT1 CACHD1 HTR1D KRT15 LRRC4 PCOLCE2 CRLF1 HSD11B2 RBM11 PIGZ NXPH3 TREM2 BASP1 CLSTN2 SHANK2 WASF3 ADD2 ITIH3 SCUBE1 LMX1A GPR22 FGF3 PAPPA ENTREP2 MYH15 SCGB1D2 ASS1 AKAP7 LRTM2 KREMEN2 GRIN3A LY6E SLC30A3

Column: 12885_2019_5813_MOESM2_ESM.csv--symbol
Caption: derived to seed the MR inference algorithm (MARINa) [40]. We derived these signatures [absolute log**2**]  Dataset S2. VHL-loss PPGL differential gene expression signature. (CSV 11 kb)
Genes (250): SLC16A9 MAOB GPR139 NDST3 ASPN LRRTM4 FMO2 HPGD VWF NEDD9 BRINP1 TRHDE ANOS1 GABRG2 VEGFA HMCN1 ARHGAP29 PDE3A KCNJ3 PDE8B ECRG4 DSEL CRTAC1 PRDM1 STK33 TCIM PTGS2 LRRTM3 GLRA3 ABCA8 CYP11B1 C7 TAFA1 MGST1 PTHLH IGSF1 AOX1 STAR RAB27B NELL2 ANO2 STEAP4 FLT1 TBC1D30 IGFBP2 CDO1 RGN PECAM1 NPY1R MFAP4 APOC1 CADPS ALAS1 CPA3 RAB3B CACNA1A CEMIP2 TPD52L1 RNF152 APOLD1 FGG CYSLTR2 FAM169A ESM1 SST CYP17A1 AQP1 GRM7 AADAC RGCC PLXDC1 FLRT3 NR4A1 VSNL1 COX4I2 STC1 KCNH8 FIGN GABRA1 MAP7D2 CDH10 CDCA7L ETS1 EPHA6 DCHS2 VIP TMEFF2 GSTA3 B3GALT1 SERPINA3 JAG1 PLEKHG1 GJC1 TNR SPRY1 CPB1 ANGPT2 FRRS1L FOSB NRSN1 IL6 SULF1 ENPP5 CEP15 PAMR1 HSD3B2 AKR1C1 PLA2G7 GSTA1 BMP5 PCP4 PRG4 P4HA1 RASGRP3 TMEM97 ADAMTS4 SLC5A4 PNMT ENPEP LAYN ACVR1C SLC4A4 EYS NMUR2 KCNN2 TANC2 HK2 FAT1 ENKUR NECAB1 PON3 DNAH11 MECOM RFX6 ITGB3 CASQ2 PWWP3B CHRM3 CDH13 EDNRA RND2 SLC2A1 GLI3 KDR SLCO4C1 SYT13 SULT2A1 ARHGAP36 ABCC9 FOS CGNL1 CYP11A1 KL GFRA3 CD36 PODXL KCNE4 TFAP2C COLGALT2 PFKP DOCK9 NNAT SLC2A3 GPC5 SLC27A2 LGI1 PRLR RIDA ADAMTS1 DPT CAV1 VWA5B2 NDRG1 STAT4 FILIP1 BCAT1 FAP AK4 SERPINE2 ADH1B GRIK1 DDIT4L KCNIP4 CNKSR2 CDH12 MGAT4C EPCAM FRZB COL4A2 GNA14 PPP1R17 NCAM2 DNAH14 PLK2 GALNT13 EMP1 FN1 STC2 DHCR24 HSPB7 LOXL2 DLG2 BCHE ANO4 SAMD5 COL4A1 CLSTN2 DLL4 FSTL5 ANGPTL1 SERPINE1 AKR1B1 C3 QRFPR AKR1C2 DAPL1 ANO1 CD34 RELN IVNS1ABP PAPSS2 RGS7BP CALCRL GLDN SPRY4 SLITRK6 TNFAIP3 EGLN3 NR4A2 IGSF10 LXN CA2 POSTN EYA4 SMOC1 PLVAP ZCCHC12 TMEM45A PIEZO2 ENPP2 ITPRIP PTPRR TMTC4 KLHL4 LUM PTP4A3 MPZL2 SCN7A SOBP HMGCLL1

Column: 12885_2019_5813_MOESM10_ESM.csv--Regulon1
Caption: of a given TF overlaps with the regulon of other known TFs (Additional file **10**)  Dataset S10. PPGL regulon overlaps. (CSV 3893 kb)
Genes (540): MAX MYCN TBXT MEF2C ALX3 TFEC SOX13 HNF1A MXD1 GCM2 RXRA AR NOBOX ETS1 SMAD9 HAND2 BARHL1 E4F1 KLF4 ISX ARNT FOXO4 STAT4 GBX2 NKX3-1 SREBF2 RORB CEBPB PITX2 NR1H2 ZBTB7B PAX2 ETV5 GLIS3 CDX2 HOXC6 PPARA HNF4G FOXD1 BRCA1 NR1H3 KLF12 SP4 FOXJ1 BARX2 CRX NR5A1 DLX5 BMAL1 FOXF1 HOXA11 POU1F1 SMAD5 POU3F4 FOXH1 HOXD11 E2F7 TCF7 E2F2 RELA FOSL1 STAT1 AIRE LHX5 FEV GTF2A2 OTP FOS JUNB TFEB MNX1 DMBX1 HOXC12 NFIA ETV6 AHR HDX EMX2 ASCL1 PBX3 HOXA13 GABPB1 ZNF35 HOXB9 SMAD1 GATA1 NFE2 GLIS1 SOX4 NKX3-2 REST MXD3 REL ESRRA IRF1 LMX1A HOXA1 HMX1 TFAP2A NR0B1 PRRX2 MYB SOX11 IKZF1 GLIS2 TFAP4 USF1 GZF1 PROP1 NFE2L2 ZIC3 PBX2 CEBPD BHLHE40 TP63 ASCL2 OSR2 RARA FOXQ1 RHOXF1 TLX1 RFX3 HOXA4 DDIT3 MEIS1 PPARD RXRB IRX5 SOX1 MEF2A RBPJ DEAF1 TBX18 IRF9 ELF1 SPDEF SOX10 ISL1 CREM ELF2 NFATC4 HOXA7 PAX7 NR1I3 CREB1 IRF6 NR5A2 NKX2-3 DLX1 SP3 KLF11 FOXJ2 ZNF691 SIX3 POU4F3 ARID5B RUNX3 RFX1 E2F3 MEOX1 HOXA6 NFYC TFAP2C PATZ1 MAFK FOXA3 ETV4 EOMES VSX1 KLF7 POU3F3 POU2F1 PAX8 SOX8 IRF3 ZBTB6 LMO2 PDX1 PRDM1 ZNF143 SIX2 HAND1 TCF3 MITF RXRG ESX1 FOXL1 ELK4 EGR4 IRF7 LEF1 SOX9 SOX2 MSX2 NFYB NKX6-1 NR4A2 ETV1 ATF7 ZNF281 ELF5 GLI2 RFXAP FOSB TFE3 SPIB FOXD3 SATB1 MTF1 GSC TP53 HOXB5 HLF NR4A1 LMX1B ERG NR1H4 HOXD8 CDC5L EBF3 PGR GABPB2 BCL6B BARX1 SOX17 MYF6 SP1 HMX2 SMAD3 PLAGL1 SP2 ELF3 EN1 TBX22 NRF1 PBX1 ZNF148 POU2AF1 NFKB1 POU3F1 GATA5 EPAS1 TEF LHX4 BPTF HOXB13 MZF1 POU6F1 MAFF HOMEZ VDR ZNF423 EP300 MECOM TFDP1 NR2C2 TFAP2B THRB MYC HOXB8 SOX30 E2F6 LHX3 IRX3 CEBPG FOXA2 PPARG RREB1 GTF2I FOXG1 GSX2 FOXC1 ELF4 TGIF1 ETS2 NFATC2 HOXD9 GFI1 TFCP2L1 STAT3 MAZ SIX4 MYBL1 EBF1 SPI1 TAL2 SIX1 ZNF384 PAX3 SHOX2 LHX9 NR2E3 NFE2L1 RARB RFX5 GATA2 MAFG FLI1 ATF4 RARG FOXM1 ONECUT2 MECP2 ZBTB12 DBP POU2F2 RAX ZBTB3 SREBF1 EHF NFKB2 MYBL2 HOXC11 IRF2 CNOT3 E2F1 NFIC STAT5A NFIX FOXO1 ATF5 PRRX1 SOX5 HLX MYOD1 HOXA3 ZIC1 ELK3 VAX2 MEF2D PHOX2A GLI1 MYF5 KLF15 HNF4A DLX2 SMAD2 TBX5 MYOG HOXC8 PAX1 TGIF2 EGR1 MXI1 GATA6 POU4F1 PKNOX1 NR6A1 NFIB RFX7 HOXC9 IRX2 HSF1 TRIM28 BACH2 PHOX2B HOXB3 EGR3 ELK1 HOXB6 RFX4 ATF1 MAFB ESRRB JDP2 NKX2-2 GCM1 ZEB1 GFI1B FGF9 CTCF IRF5 LHX1 ZBTB7A NR3C1 PITX1 SOX18 POU2F3 SRF INSM1 BCL6 RFXANK HINFP HIC1 TCF12 POU3F2 ALX4 ATF2 HOXB4 ARX EVX1 NFATC3 EBF2 LHX6 SOX21 USF2 HOXD1 NHLH1 ZNF354C NANOG ARID3A SOX15 GLI3 HBP1 IRX4 HOXA5 FOXA1 YY1 NEUROD1 BMAL2 FOSL2 IRF8 MAF HNF1B NKX2-1 STAT6 GABPA RUNX2 ATOH1 PAX4 ESR1 BBX ERF NFIL3 GATA4 SPIC PAX5 CDX1 ZNF628 NR2F6 SIX6 TLX2 GATA3 HOXB7 NFYA CUX1 MEIS2 DMRT2 JUN NR2F2 JUND ARNT2 HOXA2 SOX12 TAL1 PAX6 TBX15 PLAG1 FOXJ3 FOXI1 DLX4 HES1 ATF3 DMRT3 XBP1 RFX2 FOXO3 SOX14 ZBTB33 NR1I2 EN2 ZNF740 TP73 DLX3 NKX2-8 HMBOX1 GBX1 SOX6 E2F5 CBFB EWSR1 NKX2-5 HOXD10 LHX2 TFAP2E STAT5B FOXK1 NKX6-3 ALX1 OTX2 HOXA10 OVOL2 HOXC5 SOX7 TEAD1 ONECUT1 RORA HOXD13 GTF2IRD1 NKX6-2 OTX1 FOXP1 HLTF ZIC2 ZFP42 ISL2 DMRT1 FOXP3 PITX3 CEBPA MSX1 SMAD6 WT1 CEBPE FOXF2 SMAD7 ZBTB16 BHLHE41 TFCP2 HSF2 PARP1 THRA HOXD12 TBP IKZF2 ARID5A FOXN1 E2F4 HOXC13 BACH1 LHX8 NFE2L3 IRF4 OSR1 TCF7L2 ETV3 HOXC4 PKNOX2 SMAD4 NFATC1 ESR2 EGR2 GMEB1 CLOCK ZFX HOXC10 TCF4 HIF1A HMGA2 STAT2

Column: 12885_2019_5813_MOESM10_ESM.csv--Regulon2
Caption: of a given TF overlaps with the regulon of other known TFs (Additional file **10**)  Dataset S10. PPGL regulon overlaps. (CSV 3893 kb)
Genes (537): CUX1 EBF3 PAX5 GATA5 ARID5A ZBTB7A NR4A1 ARNT FOXK1 HLF POU1F1 HBP1 PRRX2 BBX TCF12 JUN HNF4G TP53 MEF2C TFAP2A NR5A1 RHOXF1 LHX1 ETV4 PLAGL1 SOX8 MXI1 ELK3 IRX4 NFE2 NEUROD1 ZNF143 ESRRA POU2F2 PDX1 FOXL1 NR2E3 BRCA1 HOXD10 TBX22 NFYC DEAF1 POU3F3 SOX30 PGR NKX3-2 HOMEZ MXD1 SOX15 ETS1 OTX2 HOXD1 POU6F1 EHF RUNX3 MZF1 SMAD2 HOXA11 EGR2 BCL6 DMRT1 HMGA2 NKX3-1 SIX3 GTF2IRD1 ARNT2 TFAP2B ETS2 ZBTB6 MYOD1 IKZF2 NKX2-3 FOXP3 SHOX2 IRF4 CEBPG TBP E2F1 SP2 TRIM28 RFX4 FOXH1 ZNF740 ETV1 ATF1 MEIS1 ETV5 NKX6-1 EBF2 PRRX1 HAND1 PAX1 IRX2 ALX4 HOXC8 MYF6 FOXA2 ZIC2 RARB STAT4 ELK1 TCF4 FOXI1 NR2F6 GSX2 GLIS3 GABPA RFXAP RAX TBXT TGIF1 ATF5 NFE2L1 ASCL1 HNF1B ZNF628 GLI1 GBX2 PROP1 NFYB NFATC1 HLX RFX2 DLX3 EMX2 DBP HOXA7 MTF1 ZNF691 TBX18 HOXA3 MYC PAX2 OSR2 RFX3 FLI1 FOXA3 BMAL2 POU3F1 ZIC3 FOXJ2 ZNF281 SRF BARHL1 STAT5A MYF5 TFAP4 ESR1 GATA3 NR2C2 MAZ SOX9 GATA6 EPAS1 GTF2I BPTF SREBF2 MAX CEBPD GFI1 LMX1A TFAP2E IRF1 HOXA1 XBP1 NFIB DLX4 RORA SPZ1 VAX2 GATA2 HNF4A NKX2-2 HIF1A PITX3 HOXD11 SATB1 CLOCK TFEC CREB1 EWSR1 HAND2 ZBTB33 LHX6 CEBPB PPARD RFXANK HOXC12 HOXB7 NR1H3 SMAD9 NFIC ASCL2 LHX4 SOX10 DLX2 TCF3 HOXC6 TP73 NRF1 NFYA SIX6 ETV6 THRA POU4F1 MYBL1 AR HOXC11 USF2 FOXD1 NFKB2 ZNF384 JUND HOXB9 HOXB13 YY1 FEV TFCP2 ELF1 MSX1 PPARG E2F4 SOX2 SOX11 HOXA2 ELF4 TGIF2 SREBF1 SP3 ZNF35 LHX9 MECOM REL NR2F2 ARID3A TFAP2C PKNOX2 ZBTB3 NKX6-2 ZFP42 MEF2A SPDEF GBX1 IRX5 E2F5 FOXJ3 RFX5 HNF1A IRF2 POU3F2 PAX8 HOXA4 NFE2L3 ZNF8 PPARA DMBX1 HOXB6 TEF KLF15 ERF MXD3 EGR4 WT1 IRX3 PATZ1 EP300 MAFB SP4 SMAD6 MSX2 BARX1 CDC5L E4F1 TLX2 ETV3 GTF2A2 SPIC ZFX NKX2-1 MAF BACH2 POU2F3 ONECUT1 THRB MAFF MECP2 PAX7 HES1 POU2AF1 GZF1 FOS GMEB1 MAFG JUNB HOXD9 TBX5 MAFK ATF2 HOXB4 ELF5 FOXO3 ARID5B TCF7L2 PAX3 HOXA6 IRF3 STAT2 ZNF354C HDX SMAD1 SIX2 TAL2 ELF3 DMRT3 BHLHE40 HOXA5 VDR STAT5B IRF5 BMAL1 NFATC3 STAT1 EVX1 FOXC1 EGR3 RARA OVOL2 DMRT2 FOXF2 NFIA E2F6 POU2F1 ZBTB7B LEF1 LMX1B DLX1 ESX1 KLF4 HOXD12 GLIS2 SOX13 RREB1 STAT3 IRF6 E2F7 CDX2 GABPB1 RXRA IKZF1 NFIX MYOG NFATC2 DLX5 HOXB3 ZEB1 LHX5 REST MEIS2 GSC OTP E2F2 ISX NFE2L2 SPI1 HOXB8 CEBPE CRX PHOX2A NANOG PLAG1 GLI3 NOBOX NR5A2 EOMES NFATC4 NFIL3 NR1H2 TAL1 HOXA10 NKX6-3 TCF7 SP1 ARX GCM1 PAX6 TFDP1 INSM1 SMAD4 PKNOX1 ESR2 BARX2 NKX2-8 SOX5 SIX4 KLF11 TP63 PBX1 ESRRB ATF7 ATF3 LMO2 NHLH1 BHLHE41 EN1 KLF7 FOXF1 IRF7 TFE3 FOXQ1 PBX2 POU3F4 TFEB NR0B1 CDX1 PRDM1 RFX1 RXRB HLTF STAT6 NR1I3 FOXA1 TFCP2L1 FOXD3 PARP1 FOXP1 HOXD13 EN2 SOX18 CNOT3 BCL6B SOX21 HOXC4 FOSL1 GCM2 ZNF423 CBFB HOXD8 POU4F3 FOSL2 HOXC10 HOXC5 PHOX2B ZIC1 MYBL2 GATA1 PITX1 MYB NR3C1 MEF2D TLX1 HOXB5 SOX12 CTCF JDP2 RFX7 PAX4 FOSB SMAD5 SOX6 EGR1 FOXG1 GABPB2 PITX2 SOX4 FOXO1 HSF1 BACH1 RELA VSX1 ELK4 MYCN ZNF148 FOXN1 HOXA13 RXRG PBX3 SOX14 LHX8 KLF12 RARG SPIB USF1 SOX1 SIX1 GLIS1 NR1H4 TEAD1 DDIT3 HMX2 SMAD3 ISL2 OSR1 HSF2 HMBOX1 RBPJ MNX1 FOXO4 FOXM1 EBF1 E2F3 NFKB1 RUNX2 LHX2 HINFP ONECUT2 NKX2-5 ISL1 HMX1 ELF2 FOXJ1 RORB HIC1 IRF8 SMAD7 GATA4 CEBPA SOX7 IRF9 GFI1B ZBTB12 FGF9 OTX1 MITF MEOX1 ZBTB16 GLI2 SOX17 NR4A2 ERG HOXC13 NR6A1 LHX3 CREM HOXC9 TBX15 NR1I2 ATF4

Column: 12885_2019_5813_MOESM1_ESM.csv--symbol
Caption: seed the MR inference algorithm (MARINa) [40]. We derived these signatures [absolute log2(fold-change) > **1**]  Dataset S1. SDHB-loss PPGL differential gene expression signature. (CSV 14 kb)
Genes (306): LAMA2 ANO4 RARRES1 LXN PON3 ALAS1 MFAP4 SLITRK6 CHRNA5 TYMS MAL2 GASK1B RMDN2 FAT1 NDST3 NNAT PSD3 CXCL12 ABCC3 STC1 RGS22 CAMK2N1 GLRA3 CLDN1 FSTL5 ECRG4 SLC16A9 STMN1 ARHGAP36 COX4I2 CRYZ SPON1 ALDH1A1 SLC40A1 DSE TBC1D30 SERPING1 RARRES2 NETO2 SLC6A2 ANO2 CDON CD163 DAPL1 ACSS3 ALKAL2 VEPH1 GRID2 DSP TRHDE GSTA3 TPD52L1 LRRTM3 MC2R POSTN PAMR1 C1S VSIG4 PLCXD3 NECAB1 SVEP1 NPNT TBL1X GJC1 HTR2B LAMA3 ARHGAP42 CBLN4 SMOC1 TMEM144 SULF1 KCNMB2 C3 EPHA3 RXFP1 SST ENPP2 ANGPTL1 RNF152 RASSF6 NTNG2 GADD45G TLR2 COLGALT2 BCHE MSMO1 CCDC68 SULT2A1 TAFA1 MT1F SERPINA5 SDHB NRSN1 IGFBP5 RBP1 CAV1 STEAP4 ADH1C DLG2 AQP1 EPCAM PCDH9 SORL1 CACNG7 FGF7 SLC7A11 CD14 RBM47 PRKACB FN1 PRG4 SAMD5 SLC47A1 GPX3 TCEAL5 RAB27B SYT13 APOE MGST1 GALM SLC35F3 AOX1 MDGA2 ERICH3 KLHL4 PECAM1 GPC3 SLC35F2 CCL2 VIP ANGPT2 ADGRL3 PCP4 FERMT1 LEF1 TSHZ2 CNTNAP4 GFRA2 FLT1 MID1IP1 SERPINF1 DPT ADH1A ELAVL2 DTL ART4 C7 LGI1 GRIA3 FMO2 LYVE1 IL18 ELAVL3 STAT5A ERBB4 PDE8B PENK NUPR1 CD24 DHCR24 TMEM176A CACNA1E SERPINA3 SULT4A1 PNMT CDK6 CNTN4 GRB14 FBLN1 HTATIP2 PI15 HGF C3AR1 FGG GABRG2 AKR1C1 CYP11A1 NPY1R LGR5 SPAG6 SLC18A2 CDH13 STAR FCGR3A WNK1 OSMR ZNF560 AKR1C2 SLC16A12 VEGFA DNAJA4 PLTP ZCCHC12 EDNRA FBLN5 ZNF300 RIDA GPC5 EPHX1 CNTNAP5 ANO1 ABCA6 SLC38A1 CYP17A1 HPCAL4 AKAP5 GXYLT2 GAD1 ASB4 LDLR CAP2 GSTA1 EYA4 CYBB PTCH2 SPOCK3 ABCA1 SRPX AKR1B1 PFKP PAPSS2 SLC38A11 APOLD1 SHMT2 CNTN3 FMO3 EFEMP1 MT2A F13A1 FABP3 SORCS3 LUM TBX3 ELOVL7 NTNG1 NR1H4 CPNE4 MS4A4A IGSF1 CPB1 BMP5 IGSF10 MRC1 ELAVL4 RPH3A FRRS1 CA2 FDX1 LHCGR MAOB GRM7 ESM1 CYP11B1 CYBRD1 ABCA8 CFH KCNJ5 SPRY4 AADAC KRT19 FLRT3 AGTR1 DDR2 IL33 JAG1 AVPR1A TMTC4 VCAM1 ACTR3C CDH7 EPHX2 ARG2 MTHFD2 MAPK13 GRIK1 KCNK2 CCDC69 GBP2 NRK GIPC2 ADH1B DCN PTPRR VWF ALDH3A2 SCARB1 RGN TGFBR3 ITGB3 TCEA3 CTH RFX6 CACNA1A TLR4 HSD3B2 IL1R1 SPINT2 GLDN GPR34 DGKH ABCC8 FRZB REPS2 BAIAP3 ST8SIA2 APOC1
